Paper: PMC12525307
Source: Rummagene, which extracts columns of genes from supplementary tables. Genes are given as human symbols even where the study used another organism, and not in the table's order.

Column: ijms-26-09816.nxml-Table_3-Gene
Genes (13): APBB2 NFKB1 PRKCA CIB1 NECTIN1 SRI ARF1 APBB1 RYR2 SORT1 MAP2 PJA2 LRP1B

Column: ijms-26-09816.nxml-Table_5-Gene
Genes (6): JAK1 GPX1 SNCA SOD2 CAT PPP2CA

Column: ijms-26-09816.nxml-Table_7-Gene
Genes (12): C1S SNF8 APOC3 NUMB APOA2 C1QA ATG101 AUP1 TECPR1 MAP1LC3A CALCOCO2 C1QB
